Paper: PMC6739105 (part 19 of 20)
Gene lists read by software from the paper's tables and supplementary files (Rummagene). Names were converted to human gene symbols, whatever the organism studied; row order is not kept.

Column: aau4139_Table_S1.xlsx-Sheet1-Unnamed_40
Caption: Table S1
Genes (503): ABCD2, ABI1, ABRACL, ACSL3, ACTG1, ACVR1B, ADAM9, ADCY6, AGTPBP1, AHCYL2, AKAP6, ALDOC, AMER2, ANKRD17, ANKRD40, ANP32A, ANXA7, AP3M1, APBB2, APOD, AREL1, ARF4, ARHGAP32, ARHGAP35, ARHGAP36, ARHGDIA, ARHGEF28, ARL5B, ARNT2, ASPNAT, ATG7, ATP5MC1, ATP5MC3, ATP5MG, ATP6AP2, ATRAID, ATXN7, ATXN7L3B, AURKAIP1, AZIN1, BCAR3, BCL9L, BMAL1, BMPR2, BRD10, BRD2, BRPF1, BTBD6, BTF3L4, BTRC, C1orf216, C21orf91, C5orf24, CACNA1H, CALM2, CALML4, CAMKV, CAPZA2, CARNMT1, CAVIN1, CCAR2, CCT3, CCT5, CD2BP2, CD63, CDH22, CDS1, CDYL, CDYL2, CEBPG, CHRNA7, CLOCK, CLSTN2, CNKSR2, CNOT1, CNOT8, COPB2, COPG2, COX19, CREB3L2, CRIP2, CRY2, CSNK1G1, CSNK1G2, CSRNP1, CTSL, CXCL14, DAB1, DCAF13, DCTN3, DCTN4, DCUN1D4, DCUN1D5, DDIT4, DDR1, DDX24, DDX56, DGCR6L, DGKE, DHX36, DIPK1C, DLGAP1, DNAJB14, DOCK11, DPF3, DPYD, DRAP1, DSTYK, DUSP6, DYNLRB1, DZIP3, EAPP, EDEM1, EDNRB, EFNA5, EGR3, EID1, EIF3G, EIF4A2, EIF4EBP2, ELK4, ELMOD1, ELP6, EML3, EPM2AIP1, ERC2, EXTL2, FAABTP, FAAP100, FAM171A1, FAM171A2, FAM222A, FAM229B, FAM53C, FBXL7, FBXO32, FBXO8, FLOT1, FLRT1, FLRT2, FNDC5, FOXO1, FSIP1, FUT1, GALNT17, GET1, GFRA2, GGPS1, GHITM, GIPC1, GJB6, GMEB1, GNAZ, GNPDA2, GPR26, GRINA, GRK5, GSPT2, GUCD1, GUK1, H2AZ1, H2BC21, HDAC11, HDIP1, HDX, HELZ, HERC5, HIVEP3, HMBOX1, HNRNPDL, HNRNPU, HOMER1, HPRT1, ID4, IFT70B, INKA2, IQSEC2, IRF2BP2, IRGQ, ITGA2, ITGA9, ITGBL1, JMJD7-PLA2G4B, KCNB1, KCTD16, KCTD2, KDM2A, KIAA1671, KIF13A, KIF1C, KIF21A, KIFC3, KLHL21, LANCL3, LARP1, LASP1NB, LINGO1, LINGO2, LMLN, LMO4, LRATD1, LRIG2, LRP12, LRRC20, LRRC8B, LRRN3, LYNX1, MACROD1, MAFB, MAGED1, MAGI1, MAP3K2, MAPK8IP3, MAPRE2, MATN2, MAX, MBOAT2, MCCC2, MCHR2, MECP2, MED13L, MIDEAS, MIER3, MIPOL1, MKKS, MMS19, MOCS2, MRPL52, MRPS11, MSL2, MSRA, MTMR3, MVB12B, MXI1, MZT1, NAA15, NAA30, NAPG, NCBP1, NCOA2, NDEL1, NDUFB6, NELFCD, NICOL1, NIPBL, NIPSNAP3B, NLGN1, NME7, NOL9, NPAT, NR1D2, NR2F1, NSD3, NUP205, OBI1, OGA, OLIG2, OPTN, OTUD1, PACSIN3, PAK2, PCDH10, PCDHAC2, PCNX2, PCYOX1L, PDE7B, PDP1, PDPK1, PDZRN3, PHC2, PHIP, PI4KB, PIP4K2A, PITPNA, PJA1, PLBD2, PNMA3, PNMA5, PODXL2, POGK, POU3F3, PPP1CC, PPP1R15B, PPP1R3D, PPP1R9B, PPP2R1B, PRKACB, PRPF18, PRRC2A, PSIP1, PTER, PTGFRN, PTGR3, PTK2, PTMA, PTP4A2, PTP4A3, RAB11FIP4, RAB8A, RAB8B, RAB9B, RALGDS, RALGPS1, RAP2B, RAPGEF5, RASGRP3, RBAK, RBM26, RBM39, RBPJ, RESF1, RETREG2, RGS4, RHNO1, RIDA, RMND5A, RNASEH1, RNF130, RNF138, RNF146, ROMO1, RPL22, RPL30, RPL35A, RPLP1, RPN2, RPRD2, RPS3A, RSL1D1, RYK, RYR3, SAMD12, SAMD5, SEC11C, SEMA6D, SERPINE2, SESN3, SH2D5, SH3GL3, SHANK2, SHPRH, SHTN1, SLAIN1, SLC12A6, SLC30A7, SLC36A4, SLC37A3, SLC38A2, SLC39A1, SLC49A4, SLC66A2, SLC9A6, SLF1, SLIT3, SMAD2, SMARCC2, SMG8, SMIM7, SNRPA1, SOCS4, SOX11, SP3, SPART, SPRED1, SPTY2D1, SRD5A1, SRGAP3, SRRM4, SRSF6, SS18, ST3GAL2, ST6GALNAC5, STK32C, STMN1, STOML2, STRIP1, STXBP5L, STYX, SUOX, SUZ12, SYAP1, SYMPK, SYNE1, SYNJ1, SYT5, TAF1D, TAF7, TALDO1, TBC1D4, TBCD, TBR1, TCEAL2, TEAD1, TERF1, THEMIS2, TIAM1, TLCD3B, TM2D1, TMCO1, TMED10, TMED7, TMEFF2, TMEM151B, TMEM183A, TMEM184C, TMEM59, TMEM64, TMEM65, TMF1, TNRC18, TOM1L1, TP53I11, TRAF7, TRIM27, TRIM54, TRRAP, TRUB1, TSHZ3, TSPAN33, TTBK2, TUG1, TYW3, UBC, UBE2B, UBE2L3, UBLCP1, UBQLN2, UBR1, UBXN4, UBXN7, ULK3, USP16, USP30, VAT1L, VCP, VDAC2, VGLL4, VOPP1, VPS54, WDR17, WDR75, YAP1, YIPF2, YPEL2, YWHAH, YWHAQ, ZBTB37, ZBTB39, ZBTB44, ZBTB46, ZBTB7A, ZCCHC10, ZDBF2, ZDHHC4, ZFTRAF1, ZFYVE9, ZKSCAN5, ZMAT1, ZMYM6, ZNF107, ZNF134, ZNF148, ZNF189, ZNF253, ZNF260, ZNF28, ZNF287, ZNF326, ZNF329, ZNF345, ZNF347, ZNF35, ZNF383, ZNF397, ZNF398, ZNF43, ZNF436, ZNF45, ZNF483, ZNF540, ZNF557, ZNF561, ZNF562, ZNF565, ZNF57, ZNF578, ZNF585B, ZNF592, ZNF627, ZNF655, ZNF699, ZNF700, ZNF708, ZNF721, ZNF776, ZNF780A, ZNF836, ZNF84, ZNF850, ZNF853, ZNF892, ZNF91, ZSCAN30

Column: aau4139_Table_S1.xlsx-Sheet1-Unnamed_42
Caption: Table S1
Genes (458): ABCB7, ACTN4, ADAMTS3, ADCY1, AGO4, AKIRIN2, AMOT, ANKRD24, ANKRD40, ANKRD49, AP3M1, APLF, ARHGAP20, ARHGAP32, ARID1A, ARK2N, ASAP1, ASAP2, ASCL1, ATF6B, ATF7, ATG13, ATG7, ATM, ATP5MF, ATP6V1G1, ATPAF1, ATXN1, AURKAIP1, AZI2, BLZF1, BRPF1, CACNG8, CADM3, CALHM5, CALM2, CALM3, CAMSAP1, CCDC149, CCDC43, CCT3, CCT7, CDC42SE2, CDH18, CENPC, CEP120, CEP350, CFAP410, CGGBP1, CHKA, CHMP1A, CHST3, CHST6, CIRSR, CLDN10, CNEP1R1, CNOT8, CNST, CNTNAP2, COL6A6, COPA, COPRS, COQ8A, CORO1B, CPNE2, CSTB, CTDSPL2, CUL4A, CUL5, DCAF10, DCP2, DDB1, DDIT3, DHX9, DPP3, DPP4, DTX4, DUSP19, DUSP5, DUSP7, EEF2, EFNA5, EIF3H, EIF4E2, EIF4E3, EIF4G1, EIF4H, EMC3, ENHO, ENSA, EPHB1, ETS2, FADS2, FAM110B, FAM229B, FAM8A1, FBXO11, FCHO1, FEZ1, FEZF2, FFAR4, FIBP, FN3K, FNDC5, FRMD6, FSTL1, FUT9, GAP43, GEN1, GFOD2, GLUD1, GNG3, GOLM2, GPM6A, GPR75, GPR88, GPRASP2, GRB2, GRIN2A, GRIN3A, GRIP1, GSE1, GTF2F2, GTF3C6, GUCD1, GUCY1A2, GYG1, H2BC4, H3-3B, HAPSTR1, HAX1, HDGF, HDGFL2, HERC3, HES6, HNRNPA3, HPCAL1, HS2ST1, HSD17B7, HSPA4L, HSPB8, HTR1A, HTR5A, IGF2R, IGIP, INIP, INKA2, IQSEC1, ITPRIPL2, KBTBD8, KCND3, KCNJ11, KCNMB4, KCNQ5, KCNT2, KCNV1, KIAA0319L, KIF5B, KIFBP, KLHDC2, KLHL21, KLHL29, KLHL36, KLHL8, KLHL9, LCOR, LHFPL2, LIFR, LMAN2, LMO2, LMTK2, LNPK, LPP, LRRC4B, LRRC58, LRRN3, LRRTM2, LRTM2, LSM14A, LTBP3, LUC7L2, LUZP1, MACIR, MAF1, MAFF, MAML2, MANEA, MAP1B, MAP3K10, MAP3K2, MARCHF5, MBNL2, MDM4, MED14, METTL9, MEX3B, MGAT3, MIMS2, MLF1, MOB1B, MOCS2, MOG, MOSMO, MPDU1, MPPED1, MRPS12, MTIF3, NCAM1, NCBP1, NCOA6, NDUFAF3, NDUFB9, NEGR1, NEMF, NFXL1, NLGN4X, NME6, NOL11, NOL4L, NOTCH2, NPAS2, NR1H2, NR3C2, NSD1, NSMCE3, NUDT9, ORC3, OST4, OXNAD1, PAN3, PARP16, PARP8, PBRM1, PCBP1, PCDH10, PCDH15, PCLO, PCYOX1L, PDIK1L, PDP1, PDZD2, PEG10, PELI2, PFDN2, PFDN6, PGAP6, PHYHIP, PI4KB, PIANP, PIN1, PLCD1, PLPP3, PMP2, PMPCA, PNMA3, PNRC1, PNRC2, POGK, POLR1E, POLR2A, PPARGC1B, PPP1R15B, PPP1R1B, PPP1R26, PPP4R2, PRKAR1B, PRKCG, PRPS1, PRR5, PSMD1, PSTPIP2, PURG, PWWP2A, PXK, QTRT1, RAB1A, RAB28, RANBP6, RAP2A, RASA2, RBAK, RBM17, RBM23, RBMX2, RBPJ, RC3H1, REPS1, RETREG2, RFX5, RGS22, RHOC, RICTOR, RMND5A, RMP64, RNF168, RNF185, RNPS1, RPL14, RPL4, RPS3A, RPUSD2, RRP1, SACM1L, SACS, SALL3, SAMTOR, SCAPER, SCN1A, SCN3B, SEC24C, SELENOT, SENP5, SERF2, SERTAD2, SFT2D2, SHPRH, SHROOM4, SLC22A8, SLC39A10, SLC44A5, SMAD1, SMAD4, SMC5, SON, SP1, SPMIP6, SPRY3, SPTY2D1, SRD5A1, SREK1, SRRM2, SRSF10, SSR2, STAT3, STRN3, SV2A, SV2B, SVIL, SYMPK, SYNCRIP, SYNGAP1, SYNPO, SYT11, TAB3, TADA3, TAOK1, TAP2, TARDBP, TBC1D31, TCEA1, TCEAL2, TENM2, TEX261, TGFBRAP1, TGOLN2, THAP2, THEMIS2, THRB, TM2D2, TMEM116, TMEM229A, TMEM237, TMEM39A, TMEM65, TMEM67, TMEM97, TMF1, TOB2, TOM1L2, TOMM20, TOR1B, TP53BP2, TP53I11, TPM1, TPT1, TRA2A, TRAPPC4, TRIM27, TRIM41, TRMT112, TSC22D3, TSLIG3B, TSSC4, TTBK2, TUBB, TUFT1, TUT4, TWF1, UAP1, UBAP2, UBE2H, UBL3, UBTD2, UBXN1, UBXN10, ULK3, UPF2, USP16, USP25, USP38, USP54, VDAC2, VIRMA, VLDLR, VPS13A, WASHC5, WDPCP, WNK2, YJEFN3, YTHDF3, ZBTB10, ZBTB14, ZBTB21, ZBTB38, ZBTB44, ZBTB5, ZDHHC23, ZDHHC4, ZIC1, ZKSCAN2, ZMAT1, ZNF146, ZNF148, ZNF160, ZNF182, ZNF197, ZNF202, ZNF254, ZNF287, ZNF304, ZNF33A, ZNF347, ZNF35, ZNF385B, ZNF385D, ZNF397, ZNF426, ZNF484, ZNF490, ZNF507, ZNF512B, ZNF555, ZNF570, ZNF585A, ZNF594, ZNF614, ZNF655, ZNF680, ZNF699, ZNF700, ZNF704, ZNF766, ZNF791, ZNF827, ZNF84, ZNF845, ZNF850, ZXDB

Column: aau4139_Table_S1.xlsx-Sheet1-Unnamed_44
Caption: Table S1
Genes (420): ABI1, ADAM9, ADCY5, AHCTF1, AK4, AKAP5, AKT1, ALYREF, AMD1, AMER2, ANK2, ANKH, ANKRD11, APBB2, API5, AQP1, ARF1, ARID2, ARL10, ARL13B, ARL8A, ARLN, ARRDC4, ATG13, ATIC, ATP13A4, ATP2A2, BCAN, BLCAP, BMI1, BRD7, BRSK2, C14orf119, C18orf21, C5orf24, CADM2, CALY, CAMKV, CAMSAP1, CARS1, CASP3, CCAR2, CCDC57, CCK, CCT6A, CD2BP2, CELF3, CEP170, CEPT1, CERS6, CETN2, CGGBP1, CHML, CHMP1B, CIPC, CIZ1, CKMT1B, CLPP, CLSTN2, CLU, CNTNAP2, COL27A1, COPS2, COPS4, COXFA4, CRELD1, CSNK1D, CTDSP1, CTXN3, CWC15, CYSTM1, DACT1, DACT3, DBI, DCTN4, DCTN5, DDB1, DDX42, DENND10, DHTKD1, DIP2C, DISP1, DMD, DNAJC13, DOK6, DPH3, DPYSL5, DSTYK, DUSP2, DYNC2LI1, EAF1, EFCAB14, EHMT2, EIF2S1, EIF3M, EMC8, EPHA5, EPHX1, ESRRA, ESYT1, EYA3, FAM20C, FASTKD5, FBLN5, FBN1, FBXW5, FCHO1, FDX2, FEM1B, FKBP2, FMN2, FNIP1, FOS, FOXJ3, FRS2, GABRB3, GAREM1, GATAD2B, GATD1, GBP2, GDI1, GJD2, GKAP1, GNE, GOLGA7, GPATCH11, GRIA1, GRINA, GSN, GSPT2, H2AC6, H2BC15, H2BC18, H2BC21, HAUS3, HELQ, HERC3, HIGD2A, HMG20A, HNRNPF, HR, HTR3B, ICE1, IER3IP1, ING1, INPP1, IPO9, ISCA1, JAZF1, JUND, KAT6B, KATNB1, KBTBD2, KBTBD6, KCND3, KCNIP4, KCNJ12, KCTD8, KIAA1143, KIAA1586, KIRREL3, KLF11, KLHL2, KLHL9, KNDC1, LARP1, LCOR, LCORL, LEPR, LMTK1, LNX2, LONRF3, LOXHD1, LRP1B, LRRC63, LSM1, LSM3, MACIR, MACO1, MACROD1, MAP2K2, MAP9, MARCHF9, MARF1, MCCC2, MCM3AP, MECP2, MED8, MEPCE, MID1IP1, MIGA1, MMGT1, MMP16, MOAP1, MOB1B, MPHOSPH10, MRO, MTOR, NAP1L5, NBAS, NBDY, NCOA2, NEK9, NFKBIE, NHSL1, NKAPD1, NLGN1, NOCT, NPTN, NPTX1, NPTXR, NQO1, NRIP1, NT5DC1, NUMB, NUP58, ODF2L, PAPSS1, PARD3, PBX1, PBXIP1, PCDH1, PCDHGC3, PCF11, PCYT1A, PDCD4, PDE2A, PDGFA, PDP2, PGAP1, PGBD2, PGCKA1, PGM2L1, PHB2, PHC3, PHF20L1, PHLDA3, PIK3R1, PIP5K1A, PLEKHG5, POGK, POLR2M, POU6F1, PPFIA3, PPP1R18, PPP3CB, PPT1, PRCP, PRICKLE2, PRKX, PRPF18, PSD3, PSMG2, PTCD3, PTP4A3, PTPN14, PURG, R3HDM2, RAB11FIP1, RADIL, RALB, RBM10, RC3H1, REEP2, REL, RERE, RETREG2, RFTN1, RNASEH1, RNF111, RNF139, RNF169, RNF187, RNF38, ROBO1, ROBO2, RPL26, RPN1, RPP30, RPRD2, RSBN1L, RSL1D1, RSPO2, RTTN, S100A1, SAE1, SAMD8, SAP30, SAP30L, SDAD1, SEC14L1, SEC24C, SECISBP2L, SEMA7A, SERTAD3, SGCD, SGPP2, SGSM2, SHPRH, SLC16A2, SLC17A5, SLC1A4, SLC22A23, SLC22A8, SLC25A4, SLC37A3, SLC39A6, SLC7A1, SLIT1, SLITRK1, SMARCA4, SMARCC1, SMG1, SMIM45, SNCA, SNRNP200, SNTG1, SNX30, SOX2, SOX4, SPOCK1, SPPL3, SPRED1, SPTSSA, SSBP3, STAC2, STARD9, STAU1, STK36, STUM, SUMO2, SUPT5H, SYNGAP1, TACC1, TAF1, TAF5L, TBC1D9B, TCHP, TENM3, TGOLN2, THY1, TIAM2, TLK2, TMCC2, TMEM123, TMEM126B, TMEM127, TMEM132D, TMEM151B, TMEM160, TMEM170A, TMEM219, TOX4, TP53, TPM3, TPRN, TRIAP1, TRNP1, TRRAP, TSC1, TSC22D3, TSEN15, TSHZ1, TSLIG2, TSSC4, TTF1, TUBA4A, TUFT1, TWSG1, UBASH3B, UBE4B, UGGT1, UGP2, UGT8, UQCRH, USP22, USP37, USP47, VAMP2, VCP, VEZF1, VPS36, WRN, ZBBX, ZBTB21, ZBTB34, ZBTB5, ZC3H14, ZC3H6, ZDHHC5, ZEB1, ZIK1, ZMAT1, ZMAT4, ZNF121, ZNF136, ZNF148, ZNF197, ZNF230, ZNF329, ZNF43, ZNF432, ZNF445, ZNF483, ZNF527, ZNF555, ZNF562, ZNF594, ZNF687, ZNF699, ZNF708, ZNF717, ZNF778, ZNF780A, ZNF790, ZNF791, ZNF836, ZNF84, ZNF850, ZSCAN25

Column: aau4139_Table_S1.xlsx-Sheet1-Unnamed_46
Caption: Table S1
Genes (402): ACSL1, ADCY6, ADGRB3, ADTRP, AFAP1L1, AFG1L, AKT1, ANKLE2, ANKZF1, APIP, AR, ARF1, ARF4, ARHGAP39, ARID2, ARID5B, ARL6IP5, ARL8B, ASTN1, ASXL1, ATM, ATMIN, AURKAIP1, B3GALT1, B4GAT1, BAG3, BAZ1A, BBLN, BMP6, BRI3, BRWD3, CABLES1, CALM1, CALML4, CAMK1D, CAMK2N1, CAPN10, CBS, CCDC12, CCDC126, CCDC43, CCDC85C, CCNL2, CDC23, CDH18, CEP104, CEP135, CEP20, CEP57, CHAMP1, CHMP1A, CHMP2A, CHN1, CHRNA2, CIART, CLOCK, CLP1, CLSTN1, CLSTN3, CNOT8, CNOT9, CPEB2, CPNE8, CRK, CRNKL1, CSAD, CSMD3, CSTF2T, CTDNEP1, CTTNBP2NL, CTXN1, CWC15, CXXC4, CXXC5, CYP4X1, DAAM2, DCAF1, DCTN5, DNAJC9, DPH3, DPH6, DPYD, DRAP1, DUSP7, DYRK3, EFCAB14, EFNA5, EIF4EBP2, EIF5A2, EPB41, ESD, FADS1, FAM133A, FAM149B1, FAM229B, FANCM, FBXL17, FBXO25, FBXW5, FEM1B, FEZ1, FGF17, FGF2, FLYWCH2, FN3K, FRMD5, FRS2, GABRA2, GADD45GIP1, GALNT17, GID4, GK5, GLMN, GOT1, GPR107, GRM2, GTF2E2, GUCY1A2, H2AC21, H2AX, H3-3B, HDGFL3, HENMT1, HIGD2A, HILPDA, HIPK1, HMGN4, HNRNPA3, HSPA4L, IARS1, ICA1L, IFRD2, IFT122, IL6ST, IMPACT, IMPDH2, INTU, IPO7, IPO9, ITGB1, IVNS1ABP, JRKL, KAT6B, KBTBD2, KCNB1, KCNIP4, KCNK13, KCNS3, KIF3A, KIF5A, KLHL21, LAGE3, LANCL3, LARP6, LCOR, LEMD2, LIN54, LMO4, LRRC3B, LRRC49, LRRC8C, LSM14B, LSM7, LTBP3, MAFK, MAK16, MAP3K12, MAPT, MARCHF7, MATCAP1, MCRS1, MDGA2, MDM4, MED12L, MEX3C, MGA, MGAT3, MIDEAS, MIF, MIGA2, MMP16, MMP17, MOB1B, MOCS2, MRFAP1, MRO, MRPS6, MT1X, MTA2, MTMR12, MTMR6, MYG1, MZT1, NAA15, NABP2, NDUFAF3, NF1, NFS1, NGDN, NHSL1, NKAIN2, NOL9, NOVA1, NPAS2, NR1D2, NR1H2, NR2F1, NSD3, NTSR2, OAZ2, ORAI2, OST4, OXNAD1, PANK3, PARM1, PCBP1, PCDH7, PCDH9, PCF11, PCLO, PDCD4, PDE4DIP, PDHA1, PDP2, PEG3, PEX13, PGAP3, PGGT1B, PIK3R1, PITPNB, PJA2, PKNOX1, PLPBP, PLXNB2, PNMA1, POU2F1, POU3F2, PPP1CC, PRMT2, PRMT7, PRPF19, PRTG, PRXL2C, PSMC2, PSMG3, PTEN, PTMA, PTPN14, PWWP2B, RAB1B, RAB39A, RAP1GDS1, RCAN1, RER1, RERE, RETREG1, RETREG3, RHBDD1, RNF41, RPL37, RPN1, RPS21, RPS6KC1, RSBN1L, RSPRY1, RTN1, RYBP, RYR3, SAMD1, SAMD4B, SAMD8, SAP30, SAP30L, SAV1, SCAF4, SCN3B, SELENOW, SEMA6B, SEPTIN9, SESN3, SETBP1, SETD2, SFXN1, SHISA7, SIDT2, SKIL, SLC16A14, SLC25A4, SLC35D4, SLC38A11, SLC8A1, SMG5, SNRK, SNRNP48, SOCS6, SON, SP1, SPINT2, SPRYD3, SPTSSB, SRP72, SRSF1, ST6GALNAC6, STON2, SUSD4, TAF1, TAPT1, TASOR, TBC1D4, TET3, TEX264, THAP11, TIAL1, TIMM17A, TLN2, TM7SF2, TMED3, TMEM125, TMEM129, TMEM183A, TMEM25, TMEM41B, TMOD3, TMX2, TNIK, TNKS, TOMM20, TOMM40L, TOP1, TRAF7, TRAPPC2L, TRPM2, TSC22D4, TSPYL2, TTLL4, TUBB3, TULP4, TWF1, UBE2H, UBE2L6, UBE4A, UBXN7, UPF2, UQCRB, USF3, USP47, USP54, USP9X, UTP15, VASN, VCF1, VDAC1, VEZF1, VOPP1, VWA3A, WASHC5, WBP2, WDR43, WDR74, XPO4, YTHDF2, ZBTB20, ZBTB4, ZBTB43, ZFHX3, ZFP3, ZMYM3, ZNF10, ZNF121, ZNF16, ZNF24, ZNF32, ZNF33A, ZNF345, ZNF383, ZNF385A, ZNF41, ZNF420, ZNF426, ZNF431, ZNF432, ZNF445, ZNF540, ZNF544, ZNF569, ZNF576, ZNF596, ZNF607, ZNF611, ZNF627, ZNF639, ZNF641, ZNF667, ZNF680, ZNF700, ZNF773, ZNF776, ZNF791, ZNF804B, ZNF808, ZNF829, ZWILCH

Column: aau4139_Table_S1.xlsx-Sheet1-Unnamed_48
Caption: Table S1
Genes (377): ABLIM2, ACSS1, ADAMTS3, AHCYL1, AIMP1, AKAP1, ALDOA, ALYREF, ANK3, ANP32E, APBB2, APOOL, ARHGAP29, ARID2, ARIH2, ARK2C, ARL10, ARSK, ATOH8, ATP5F1A, ATP5ME, ATXN7, BAG3, BAG4, BANP, BEND5, BICD1, BLOC1S5, BMAL1, BMERB1, BMI1, BPTF, BRAF, BRI3, BRPF1, C19orf81, C1orf174, C5orf24, CA4, CABLES1, CACNA1A, CARNMT1, CBX6, CCDC14, CCDC180, CCDC59, CCDC85B, CCM2, CCNH, CCPG1, CD2BP2, CDKN2AIP, CEBPD, CEP170, CEP290, CEP295, CERKL, CHIC1, CHM, CHRNB2, CHTOP, CIAO2B, CLTC, CNOT12, CNOT6L, CNTNAP2, COA4, COMMD7, CPTP, CRB1, CREBZF, CRELD1, CSAD, CSNK1G2, CSRP1, CTDSPL2, CTSL, CTXN1, CWF19L2, CYB5R2, CYP7B1, DAZAP2, DCAF1, DCAF13, DCAF16, DCAF8, DCLK3, DDB1, DENND4A, DGKI, DHRS7, DIP2C, DNM3, DNMT1, DPM3, DPP4, DTNA, EGFR, EIF1, EIF3G, EIF4E, EIF4EBP2, EIF6, ELAVL4, ELP2, ESRRA, ETFA, EVI5L, FAM168B, FAM228B, FAM229B, FASN, FBXO22, FBXO28, FBXO45, FHIP1A, FLCN, FLRT2, FLYWCH2, FNDC9, FUBP1, FUT9, GAP43, GATAD2B, GDI1, GLDC, GPATCH8, GPR107, GPR26, GRIK4, GRINA, GRM5, H1-10, H2BC21, HARS1, HCLS1, HECTD2, HEPACAM, HHIPL1, HMGB2, HSPA4L, HSPB8, ICA1L, IDE, INCENP, INSM2, INTS3, INTS6L, IPO9, IRAK1, ITGB4, JRK, KAT6B, KATNBL1, KBTBD2, KCNH7, KCNJ9, KIAA0319L, KIAA0408, KIFC3, KLF11, KLHL15, KSR2, LAGE3, LCOR, LEO1, LIN9, LONRF1, LONRF3, LRBA, LSM11, LSM12, LSM14A, MAGED1, MAGEH1, MAL, MAMDC2, MAP9, MAPRE2, MCM3, MEA1, MED6, MGAT4B, MGAT5, MIGA1, MTDH, MTSS1, MXD4, N4BP2L2, NCAM1, NCOA3, NDUFB1, NEGR1, NFKBIL1, NHSL3, NIPBL, NKAPD1, NMNAT1, NMNAT3, NOC2L, NOL4L, NR2F2, NR3C2, NRBP2, NSMCE3, NTRK3, NUP58, NXPE3, NYAP1, P3H4, PCBP2, PCDH1, PCDH7, PDCD4, PGAP4, PGM2L1, PHB2, PHLDB2, PHYHIP, PI15, PITPNB, PLEKHM3, PLSCR1, PMP2, PPARA, PPFIA4, PPIB, PPP1CA, PPP1R21, PPP4R1, PPT1, PRDM16, PRKD1, PRMT9, PRRC1, PRRT2, PSD3, PSMD12, PTCH1, PTDSS1, PTMA, PTPDC1, PURA, PURB, PYURF, RAB11B, RAB11FIP4, RABGGTB, RBMX2, REEP3, RGS7, RMP64, RNF130, RNF220, RPL39, RPL7, RPP25, RSPRY1, RTN4RL1, RUVBL1, SCO1, SEC24C, SEMA6D, SENP6, SERPINE2, SESN3, SETD5, SF1, SH3GL3, SLA, SLC20A2, SLC25A25, SLC25A51, SLC4A2, SLIT2, SLITRK5, SMAD3, SNRPC, SNX33, SP3, SPTSSA, SREK1IP1, SRPK2, SRRM2, SRSF6, SSBP2, SSRP1, ST8SIA3, STX5, SUCLG1, SUGT1, SYNCRIP, TAF1, TANC2, TATDN1, TCEAL8, TCIM, TECPR1, TERF2, TIAM1, TIAM2, TIPARP, TLCD4, TMEM178A, TMEM183A, TMF1, TMT1A, TNS3, TPP1, TRAK1, TRIP12, TRRAP, TSC22D4, TSHZ1, TSLIG3B, TTBK1, TTYH3, U2AF1, UBAP1, UBB, UCK2, USP1, USP54, VCF1, VDAC2, VPS26B, VSTM2B, WDR13, WDR17, WDR43, WDR45B, WIPI2, YPEL2, YWHAB, ZBTB34, ZBTB38, ZBTB40, ZC3H12C, ZCCHC14, ZDBF2, ZDHHC21, ZDHHC4, ZFP3, ZNF138, ZNF197, ZNF248, ZNF250, ZNF280D, ZNF345, ZNF35, ZNF398, ZNF420, ZNF460, ZNF485, ZNF527, ZNF529, ZNF561, ZNF565, ZNF573, ZNF594, ZNF609, ZNF620, ZNF623, ZNF654, ZNF71, ZNF721, ZNF768, ZNF778, ZNF782, ZNF791, ZNF792, ZNF813, ZNF845, ZNF850, ZNF880, ZNRF3, ZSCAN12

Column: aau4139_Table_S1.xlsx-Sheet1-Unnamed_50
Caption: Table S1
Genes (353): ABI1, ACVR1B, ADAMTS10, AFG2A, AGRN, ALDH4A1, ALKBH8, AMER2, ANGEL2, ANKRD11, ANKRD40, ANKRD52, ANKS1B, ANKZF1, ANTXR1, ARAP1, ARHGAP39, ARHGAP42, ARHGEF25, ARHGEF9, ARID5B, ARK2N, ASRGL1, ATMIN, ATP5MC3, ATP6V1B2, ATP6V1G2, ATXN1, ATXN1L, BARD1, BRAF, BROX, BRSK1, C1QL3, C2CD3, C8orf34, CALM2, CAPZA1, CBX6, CCBE1, CDC40, CDK19, CEP112, CFAP418, CGREF1, CHD2, CHD9, CKAP5, CMTM4, CNTN2, COA5, COMMD7, COPS4, CPEB1, CPLANE1, CRK, CWF19L2, CXXC5, CYCS, DCUN1D2, DENND4B, DIPK1A, DNAJC24, DNAJC7, DPY19L3, DROSHA, DYNC1I1, E2F6, EEF1A1, EFNA1, ELFN2, EMSY, ENAH, ENKUR, EPB41, EPM2AIP1, ERBB4, ERLIN2, FAM13A, FAM168B, FAM181B, FAM217B, FAM219B, FBXO45, FEM1B, FLOT1, FOXO1, GABRD, GAP43, GCNT4, GET1, GET3, GK5, GLO1, GMPS, GOLGA7B, GPR137C, GRAMD2B, GSTM1, GTF3C6, H2BC11, HECW2, HEXIM1, HIPK1, HLA-DRA, HOOK3, IBA57, IER5, IMPDH2, INTS6L, INTU, IP6K1, IQSEC1, ITGB1, JAM3, JRK, KCNJ2, KCNJ9, KCNV1, KLHL15, KPNA5, LAMP1, LDOC1, LIMD2, LONRF3, LRIG2, LRRC14, LRRC55, LRRTM2, LRRTM4, LYRM7, MAN2A2, MAOA, MAP7, MAPK8IP3, MBIP, MBLAC1, MCL1, MCRIP1, MED27, MEGF11, MESP1, MGA, MIER3, MIOS, MITF, MKRN1, MMUT, MOAP1, MON1A, MORC2, MORF4L1, MRFAP1L1, MRPL11, MSRB2, MTCL1, MTDH, MVD, NAA30, NAGK, NARS1, NKAPD1, NLGN3, NME2, NPR2, NRBF2, OGFOD3, OTUD1, OXR1, PARP1, PARP8, PCBD1, PCDH15, PCDHGC5, PCGF5, PCLO, PDE7B, PDIA3, PDIK1L, PDZRN4, PEX14, PHC3, PKNOX2, PLEKHF2, PNPLA8, PNRC1, POLE3, POLR3C, POU3F2, POU3F3, PPIA, PPM1K, PPP1CC, PPP1R15B, PRELID2, PRMT9, PRNP, PRPF38A, PRPF40A, PRPF8, PRR14L, PRRT2, PRXL2B, PSIP1, PSMC3, PSMD6, PSMG3, PTPN14, PURB, PWP1, R3HCC1L, RAB40B, RAB40C, RAPH1, RBBP4, RBM12B, RCAN2, RELN, RGS5, RILPL1, RNF138, RNF144A, RNF150, RNF169, RPL26, RPRD2, RPS27L, RPS3A, RPSA, RSBN1L, RXFP1, SALL2, SAMTOR, SANBR, SCAND3, SCN5A, SDC3, SECISBP2L, SERPINB9, SETD2, SEZ6L2, SHISA9, SIK2, SIN3A, SLBP, SLC35A5, SLC35E1, SLC3A2, SLC60A1, SMARCA5, SNF8, SNRNP48, SOCS5, SP3, SPATA2, SPIRE2, SPOCK1, SRP54, SRPRB, SSH2, SSNA1, SSTR1, STARD4, STX8, STYX, SUCLG1, SYNC, TAOK2, TATDN2, TBC1D5, TBC1D9B, TCEAL8, TCF4, TCF7L2, TENM2, TET2, TEX261, TFDP2, THAP7, THUMPD3, TMEM130, TNFRSF25, TNIK, TOPBP1, TPGS2, TRAPPC2B, TRIM45, TRMT10B, TRMT9B, TRUB1, TSC1, TSNARE1, TSPAN7, TSPYL5, UBAP1, UBE2D2, UBP1, UBR3, UBXN2B, UGGT1, UQCRB, UQCRFS1, USP11, USP24, USP38, USP39, USP54, VLDLR, VPS39, VSTM2A, VSTM2B, VXN, WDR19, WDR82, WRNIP1, WSCD1, WWP1, ZDHHC5, ZFP62, ZHX1, ZKSCAN4, ZKSCAN8, ZNF134, ZNF136, ZNF148, ZNF281, ZNF33A, ZNF429, ZNF44, ZNF443, ZNF445, ZNF543, ZNF544, ZNF567, ZNF573, ZNF585A, ZNF605, ZNF606, ZNF607, ZNF616, ZNF623, ZNF674, ZNF678, ZNF717, ZNF721, ZNF724, ZNF740, ZNF782, ZNF791, ZNF805, ZNF808, ZNF84, ZXDA

Column: aau4139_Table_S1.xlsx-Sheet1-Unnamed_52
Caption: Table S1
Genes (324): ABHD10, ABI2, ABTB2, ADGRV1, ADO, ADPGK, AGFG1, AIMP1, AKIRIN1, ALKBH2, ALYREF, AMMECR1L, ANKFY1, ANKRD28, ANKRD31, AP2A2, APPL1, ARHGAP29, ARHGAP35, ARHGDIA, ARID5B, ARIH2, ARL6IP6, ARL8A, ARMCX6, ASPRV1, ATMIN, ATP6V0D1, ATP6V1G1, AUTS2, BACH1, BPTF, BRWD1, BSN, C1orf115, C4orf50, C5orf24, C9orf72, C9orf78, CASP3, CBR1, CCT6A, CD2BP2, CDK5, CDKL2, CEP97, CERS2, CFL1, CHMP6, CHRM3, CLASP2, CLTC, CMBL, CNIH2, CNST, COL27A1, COPS8, CORO6, CSDC2, CSNK1A1, CSRNP3, CSTF3, CTDSPL2, CTNNB1, CUL5, CUX1, CXXC1, CXXC4, CYP4F11, DCAF16, DCTN1, DCTN3, DCUN1D2, DENND2A, DENND5B, DIXDC1, DUS1L, DUSP8, EFNA5, ENTPD3, EPM2AIP1, ESD, ETNK1, FAM161A, FAM53B, FAU, FBXW5, FRMD3, FYRD1, GALNT17, GATAD2B, GOLGA7B, GPCPD1, GPHN, GRPEL2, GYG1, H4C3, HCFC1, HDGFL3, HECTD2, HES6, HIKESHI, HMGB1, HMGN4, HNRNPF, HNRNPH1, IARS1, ICE1, IER3IP1, IGF1R, IMP4, ISLR2, JAK1, KAT7, KCNC2, KCTD15, KLF13, KLHL15, KLHL9, LANCL3, LRRK2, LUZP1, LYST, MAGED2, MAGOH, MAP1A, MAP2K1, MAPT, MARCHF1, MARS1, MED21, MEGF11, MFSD6, MGAT5B, MIA3, MIER3, MKRN1, MOCS2, MSI2, MTCH1, MTCL2, MTX3, MYG1, MYL6B, MZT1, N4BP3, NCOR1, NELL1, NHLRC3, NNMT, NPAS2, NPAS3, NPLOC4, NR2F1, NSD1, NUDT11, NUDT14, OGT, OLIG2, ORC3, OTUD4, PAQR3, PARP8, PCBP2, PCGF5, PDE1A, PDLIM5, PEAK1, PFAS, PHAX, PHC3, PLEKHF2, PMP2, PNMA1, PNRC1, POU3F3, PPM1L, PPP1R15B, PRCC, PRDM10, PRKAR1B, PRKCSH, PRPF40A, PRPF8, PRR14L, PSENEN, PSMA1, PSMA5, PSMB7, PSMC2, PSMF1, PTH1R, PTMA, PTPN11, RAB28, RALGAPA2, RALYL, RBM20, REEP3, RELL2, RER1, RESF1, RGPD8, RGS7BP, RHOB, RND1, RNF139, RNF169, RNPC3, RPS18, RPS19BP1, RRP8, RTKN2, RTL6, SCAMP4, SDC2, SECISBP2, SERTAD3, SETD2, SF1, SFMBT1, SHISAL1, SIGLEC10, SLC16A14, SLC22A24, SLC35E3, SLC39A10, SLC3A2, SLC43A2, SLC50A1, SLC60A1, SLC6A17, SLC9A6, SLIT1, SMG8, SON, SORL1, SP1, SP3, SPIRE1, SPRED1, SPTAN1, SPTSSB, STARD9, STAT4, STAT5B, STIP1, STOX2, STT3B, SUMO2, SUPV3L1, TAF13, TAPBP, TCEA1, TGOLN2, THAP11, TIAM1, TIAM2, TLCD4, TLR2, TMED4, TMEM263, TMEM65, TPRN, TRAPPC11, TRIM39, TSNARE1, TTPA, U2SURP, UBE2N, UROD, USP10, USP30, USP38, USP39, USP7, VCPIP1, VPS26B, VPS39, VSNL1, WASHC5, WDR82, WDR89, XKR4, XPR1, YWHAZ, ZBED8, ZBTB34, ZBTB39, ZCCHC7, ZDHHC16, ZFP1, ZIC1, ZMAT1, ZNF107, ZNF140, ZNF28, ZNF33B, ZNF35, ZNF354A, ZNF383, ZNF391, ZNF420, ZNF432, ZNF442, ZNF460, ZNF461, ZNF483, ZNF493, ZNF507, ZNF527, ZNF550, ZNF555, ZNF583, ZNF585B, ZNF664, ZNF700, ZNF773, ZNF791, ZNF792, ZNF841, ZNF892, ZSWIM5, ZXDA

Column: aau4139_Table_S1.xlsx-Sheet1-Unnamed_54
Caption: Table S1
Genes (309): ADAM9, AEBP2, ANKRD11, AP1G1, AP2M1, ARF4, ARID5B, ARIH1, ARL13B, ARL4D, ATOH7, ATP6V1B2, ATP6V1G2, BAG3, BAG5, BCLAF3, BCOR, BLM, BNIP2, BRD2, BTD, C19orf47, C4orf50, CAB39, CACNA1H, CADM2, CALR, CAMK2N1, CCDC186, CDC42EP3, CFAP44, CGGBP1, CHAMP1, CHD2, CHMP7, CLK2, CLSTN3, CNOT10, CNOT6L, COLEC12, COPS2, COQ4, COX5A, CPLX2, CPNE9, CSNK1E, CTDSPL, CXXC4, DAPK1, DAXX, DDIT3, DENND5B, DHX36, DLC1, DLGAP1, DLL1, DYNC1I1, EEF1A1, EIF5B, ELP5, EXTL2, FAM162B, FAM8A1, FASN, FASTKD5, FBXO28, FBXO45, FDX1, FGF2, FNBP1L, FOXK2, FSD1, GABPB2, GAPVD1, GATAD1, GCSH, GDI1, GET1, GJC1, GMPS, GNG7, GPBP1L1, GPD1, GPR107, GPR137C, GPR155, GPR34, GPRASP3, GPRC5C, GRM1, H2BC12, H2BC18, HDGF, HELZ, HINFP, HNRNPF, HSP90B1, HTR1E, HUNK, HYCC2, IARS1, IGFBP6, IGIP, ITFG1, KCTD16, KIFBP, KLHL25, LAMA2, LANCL3, LCOR, LDB2, LMNB2, LPCAT4, LPP, LRFN4, LRP1B, LRRC45, LUC7L2, LY6E, LZIC, MAL, MAP3K5, MAP4K2, MCRIP1, MDGA2, MECP2, MEGF10, MEIS1, MEX3C, MIER1, MLLT1, MOG, MORC2, MOV10, MRRF, MTCL1, MTRFR, MYCN, MYO18A, NCOR2, NELFB, NFIA, NFU1, NHLRC2, NHP2, NIBAN2, NIPBL, NOTCH1, NR3C2, NRBP2, NRSN1, NSG1, NSMCE1, NSMCE3, NTMT1, OGA, OGT, OSBPL1A, P4HTM, PAPSS1, PAQR3, PARD6G, PBX3, PCDHGC5, PDIK1L, PDP1, PER1, PGAM1, PHF8, PLA2G5, PNMA3, POLR2A, POLR2K, PPFIA2, PPFIA3, PPID, PPTC7, PRPF39, PRPF8, PSD3, PSMB4, PSMC2, PSMD1, PTMA, PURB, PXYLP1, R3HDM2, RAB11B, RAB30, RAB4A, RAD21, RASGRP3, RBPJ, RESF1, RFX7, RICTOR, RIMOC1, RIT2, RMP64, RNF139, RPL13A, RPL22, RPRD2, RPS15, RPUSD4, RTL8C, RUNDC1, RXFP1, RYBP, RYK, SERF2, SERPINB8, SESN3, SGSM1, SIK3, SIN3A, SKA2, SLC27A3, SLC2A6, SLC35F6, SLC46A3, SMARCA5, SMIM14, SMIM15, SNF8, SNN, SNRPE, SNX30, SP1, SPPL3, SPRY3, SPRYD3, SPTY2D1, SRP14, SRSF2, ST6GALNAC6, STX3, STXBP5, SYMPK, SYT12, TAF1D, TAPBP, TAPT1, TBC1D9B, TECPR2, TLCD4, TLE1, TMCC1, TMEM123, TMEM41B, TMEM64, TMEM9B, TOPORS, TOX, TRAF6, TRMT1, TSPYL2, TTC9B, TTC9C, UBAP1, UBE2F, UBE2V2, UBQLN2, UBXN7, ULK1, UNC13B, URM1, UROD, USF1, USP51, VPS37A, VSIG10, WDHD1, WDR17, ZBED6, ZBTB44, ZBTB5, ZC3H6, ZDHHC9, ZFP1, ZFTA, ZIK1, ZKSCAN8, ZMAT1, ZNF12, ZNF26, ZNF3, ZNF347, ZNF420, ZNF439, ZNF493, ZNF525, ZNF546, ZNF567, ZNF585B, ZNF594, ZNF606, ZNF623, ZNF624, ZNF689, ZNF704, ZNF710, ZNF740, ZNF780A, ZNF799, ZNF81, ZNF845, ZNF91, ZNRF3

Column: aau4139_Table_S1.xlsx-Sheet1-Unnamed_56
Caption: Table S1
Genes (290): ABCC12, ADGRA3, AGPAT1, AMT, ANKLE2, ANKRD31, ANXA6, AP1AR, ARHGAP19, ARHGAP35, ARHGEF25, ARID2, ARL10, ATF4, ATP5MF, ATXN10, BCOR, BMI1, BMPR2, BSN, C14orf119, C9orf72, CACNB4, CARNMT1, CBR1, CCDC117, CCT3, CELSR2, CEP112, CGGBP1, CHID1, CIBAR1, CNIH3, CPT2, CSGALNACT2, CTNNA3, CWC22, CXXC5, DAPK1, DCLK3, DCPH1, DCTN5, DDX23, DDX3X, DEF8, DENND2A, DNAJB9, DNAJC21, DOCK5, EBAG9, EDIL3, EID2, EID2B, EIF1, EMP3, ENHO, EP400, EXOC6B, FAM162B, FAM169A, FAM8A1, FIBP, FKBP2, FLCN, FLI1, FNTA, FRRS1L, GET3, GNL1, GPANK1, GPR180, GPR37L1, GPRC5B, HDAC11, HEPACAM, HIPK1, HMGB1, HMGN4, HSP90B1, HSPA1A, HSPA4, HUS1, IFT70B, INSYN2A, INTU, IRF2BP2, IRS1, ITGA1, JAKMIP2, JMY, JUN, KCNB2, KCND3, KCNIP4, KCNJ6, KCNK12, KCNQ5, KCNS2, KCTD6, KDM2A, KIF26B, KLHL36, KLHL9, KRABD4, KYAT1, LAMP1, LRBA, LRRC58, LRRTM3, MACO1, MAF, MAF1, MAML1, MARCHF9, MBNL1, ME3, MIB2, MN1, MOBP, MORF4L1, MPHOSPH8, MRPL24, MSL1, MSL2, MSRB3, MTCL1, MYH11, MYO15B, NADSYN1, NCOR2, NCSTN, NDUFB10, NDUFV1, NEGR1, NLGN4X, NOLC1, NPEPPS, NR2F1, NR6A1, NRIP1, NTRK3, NUDT6, OGFOD3, OLFML2A, OPA1, OPCML, PA2G4, PCBP1, PCF11, PEX2, PGAP3, PGAP4, PLBD2, PLEKHM2, PMF1, PMPCA, PNRC1, PNRC2, POLE3, POLG, POP7, PPARGC1B, PPIP5K1, PPM1K, PPP2R2D, PRRC2A, PSENEN, PSMD12, RAB11B, RAB31, RAB8B, RAD21, RAD54L2, RAF1, RALGPS1, RASGEF1A, RBM26, RBM33, REPS2, RER1, RFX7, RGS4, RHNO1, RHOBTB3, RND1, RNPS1, RPL35A, RPS24, RTL1, SCARA3, SEC16A, SEMA3E, SEMA6B, SETD5, SEZ6L2, SF1, SGTB, SLC22A10, SLC22A24, SLC22A5, SLC25A25, SLC25A46, SLC2A5, SLC35F3, SLC39A10, SLC5A3, SLC60A1, SLIT3, SLITRK1, SLITRK5, SMG8, SNX12, SNX30, SPPL3, SPRY3, SRP68, STARD9, STXBP5L, SUN1, SV2B, SYNJ1, TAF1, TAF7, TANC2, TCEAL9, TCHP, TECPR1, TENM2, TMEM144, TMEM167B, TMEM200A, TMT1A, TNIK, TNRC18, TP53RK, TPRN, TRPM2, TYW2, UBQLN4, USP19, VBP1, VKORC1, VMA12, WDR43, WDR83OS, XPNPEP1, XPOT, ZBTB34, ZBTB44, ZBTB7A, ZCCHC14, ZDHHC17, ZEB1, ZMYM4, ZNF136, ZNF148, ZNF160, ZNF273, ZNF287, ZNF32, ZNF326, ZNF33A, ZNF35, ZNF417, ZNF44, ZNF445, ZNF507, ZNF513, ZNF518A, ZNF544, ZNF546, ZNF561, ZNF573, ZNF605, ZNF611, ZNF615, ZNF627, ZNF662, ZNF674, ZNF675, ZNF704, ZNF721, ZNF768, ZNF780B, ZNF792, ZNF805, ZNF836, ZNF84, ZNRF2, ZXDB

Column: aau4139_Table_S1.xlsx-Sheet1-Unnamed_58
Caption: Table S1
Genes (280): ABCE1, ABHD13, ABTB3, ACKR1, ADCY1, ADCY3, AFF1, AKIP1, ANKRD40, ANO6, ANXA7, AP1G2, AP2A1, APBB2, ARHGEF25, ARID5B, ASPNAT, ATG7, ATP6V1G2, BAG5, BAP1, BDP1, BMERB1, BMI1, BRWD1, BTBD6, C14orf119, C18orf21, C2CD3, C2CD4D, C3orf38, C3orf49, CALM1, CALY, CCDC138, CDH18, CDS1, CERKL, CES4A, CHD2, CHUK, CMIP, CMPK1, CMTR2, CNOT10, COA7, COPS2, CORO6, COX11, CRK, CRYAB, CSNK1G1, CSTF2T, CTDSP2, CTNND1, CYB561D1, CYC1, DCTN1, DDRGK1, DEAF1, DENND1B, DHX16, DLGAP1, DNAJB12, DPF3, DRD1, DYNLT3, EIF1AD, EIF3M, EIF4E1B, EIF4EBP2, EZH1, FAF1, FAM20C, FAM220A, FASTKD5, FAXDC2, FBXO38, FBXW5, FIBP, FIGN, FMNL3, FUNDC2, FYCO1, FYRD1, FZD5, GABRA5, GALNT14, GFPT1, GPR180, GRB2, GRK5, GTF3C6, GUCY1A1, HDGF, HINT1, HS3ST5, HS6ST1, HSPA14, HSPA1B, IGF2R, ITPRIPL2, ITSN2, JRK, KCND3, KCNJ10, KIF5C, KLHDC2, KLHDC8B, KPNA5, L3MBTL4, LCLAT1, LCOR, LDB2, LIG4, LIMS1, LMTK2, LRIG2, LRRC55, LSM4, MACO1, MAP1A, MAP7D2, MEX3C, MFF, MGA, MON1A, MR1, MRPL46, MRPS12, MSANTD4, MSRA, MTFR1L, NAA15, NAA20, NAA38, NDUFB1, NEB, NEU4, NPM2, NSD1, NUDT22, NWD1, P4HTM, PAM, PARD3, PARM1, PCBP1, PCDH9, PCDHGC4, PDE2A, PDIA3, PGD, PHC3, PINX1, PMP2, PNMA3, POU3F2, PPFIA4, PRCD, PRPF8, PRRC1, PSMD1, PTK2, PTMA, PTP4A3, PTPRG, PYGO2, RABEP2, RASGEF1A, RBM12, RBM14, RCSD1, RNF5, RNPC3, RPRM, RRAGA, RSPRY1, RUSC2, RXRB, S1PR5, SAMD12, SATB1, SCN1A, SDC2, SDC3, SDE2, SEMA3E, SGF29, SGMS1, SGSM2, SHQ1, SHTN1, SIK2, SIVA1, SLC25A22, SLITRK2, SMARCA5, SNTB2, SPHKAP, SPIRE1, SPRY3, SQSTM1, SRGAP3, SS18, STK32C, TACC1, TAMALIN, TCEA2, TENM4, TM7SF2, TMBIM6, TMEM129, TMEM165, TMEM170B, TMEM18, TMEM229A, TNKS, TP53BP2, TRIM33, TRIM36, TSHZ1, U2SURP, UBALD2, UBE2H, UBLCP1, USP12, USP32, VAMP2, VPS37C, WASF2, WSB2, WSCD1, XKR4, XPO6, YTHDF3, ZBED8L, ZBTB33, ZBTB38, ZBTB7B, ZCCHC14, ZCCHC2, ZCCHC9, ZER1, ZFP14, ZFPM2, ZFYVE1, ZFYVE27, ZHX1, ZIC4, ZKSCAN7, ZMAT4, ZNF234, ZNF24, ZNF250, ZNF253, ZNF260, ZNF322, ZNF333, ZNF41, ZNF420, ZNF429, ZNF460, ZNF525, ZNF527, ZNF540, ZNF544, ZNF548, ZNF562, ZNF585B, ZNF608, ZNF655, ZNF699, ZNF700, ZNF706, ZNF75D, ZNF780A, ZNF84, ZNF844, ZNF853
